Paper: PMC8417883 (part 2 of 2)
Source: Rummagene, which extracts columns of genes from supplementary tables. Genes are given as human symbols even where the study used another organism, and not in the table's order.

Column: Table_1.xlsx-Primers_pyrosequencing-gene
Caption: an EZ DNA methylation kit (Zymo Research). Modified DNA was amplified using pyrosequencing primers (**Supplementary Table 1**)  Click here for additional data file
Genes (10): HIVEP2, HOMER1, JAZF1, MED27, NADSYN1, PTPRO, SP110, TBCD, UTRN, WDR20

Column: Table_3.xlsx-C1-gene
Caption: in just four of these clusters (C10, C11, C12 and C13) (Figure 1B and **Supplementary Table 3**)  Click here for additional data file
Genes (72): ACADL, ADARB2, ADGRL4, AP3B1, APBB2, APMAP, ARHGAP10, ATP8B4, BCL2L14, BRI3BP, C1orf21, CA7, CCSER2, CD302, CDC42BPB, CDK13, CEACAM3, CLCN6, CLCN7, CTTN, DNAH17, DNAJC6, EMC2, ENDOD1, ERC1, ERICH1, FAM167A, FOSB, GP6, GPCPD1, HDAC4, HFE, HLA-DPA1, IDO2, ITPR1, LDLRAD4, LMO2, LMTK1, MEOX1, MIA2, MMP25, MPRIP, MYH10, NKAIN1, NKAIN4, OPA3, OSBPL1A, OXT, PCBD1, PPP2R2C, PSD4, PTPN2, PTPRN2, PXK, RNF213, RNF39, RPL17, RSAD2, S100A13, SLC7A2, SOX13, SREBF1, TLN2, TMOD2, TNS3, TPD52, UBASH3B, VPS28, WDR90, XYLT1, ZIC4, ZNRF1

Column: Table_3.xlsx-C2-gene
Caption: in just four of these clusters (C10, C11, C12 and C13) (Figure 1B and **Supplementary Table 3**)  Click here for additional data file
Genes (15): ARHGAP20, C12orf56, CCDC141, COPRS, GRID1, H6PD, KANSL2, NAT14, NUDT12, PDE11A, PDE7B, PITRM1, RGS6, ROR1, SCARA5

Column: Table_3.xlsx-C3-gene
Caption: in just four of these clusters (C10, C11, C12 and C13) (Figure 1B and **Supplementary Table 3**)  Click here for additional data file
Genes (11): HLA-DQB1, INPP5A, KIF13B, LILRA6, MSH5, NUP35, OR4X1, PPP1R12B, RFTN1, VHL, WDR64

Column: Table_3.xlsx-C4-gene
Caption: in just four of these clusters (C10, C11, C12 and C13) (Figure 1B and **Supplementary Table 3**)  Click here for additional data file
Genes (30): AKAP6, BMPR1B, C15orf40, C5orf34, CCDC198, CD109, CDK14, CREB5, DLGAP3, DTHD1, DYM, ERVV-2, LGALS13, LMTK2, MAGI2, NEGR1, PAK2, POLK, PPIAL4A, PRKCE, REV3L, SETBP1, SGCE, SGCZ, SLC6A6, SOS1, TAP2, TMTC1, TSNARE1, TSPAN9

Column: Table_3.xlsx-C5-gene
Caption: in just four of these clusters (C10, C11, C12 and C13) (Figure 1B and **Supplementary Table 3**)  Click here for additional data file
Genes (19): ABCA3, ABCA4, BRF1, ERAP2, ESS2, FAM174A, FLT1, HLA-A, LGI3, MOG, PACS2, PLEKHA7, PRRC2A, SPECC1, SUN1, TRIM10, TRIM27, UNC13A, ZBTB46

Column: Table_3.xlsx-C6-gene
Caption: in just four of these clusters (C10, C11, C12 and C13) (Figure 1B and **Supplementary Table 3**)  Click here for additional data file
Genes (21): ANKFY1, ARHGAP25, ARHGEF10, ASB1, BCL11B, CXCR6, DGKA, ECHDC1, EPHB1, GPR83, HIVEP3, KCNIP1, KCNN3, NAP1L4, NCAM2, NLRP6, PDE7B, PGGHG, RASSF2, TAFA5, ZC3H3

Column: Table_3.xlsx-C8-gene
Caption: in just four of these clusters (C10, C11, C12 and C13) (Figure 1B and **Supplementary Table 3**)  Click here for additional data file
Genes (6): ADPRHL1, CDH23, HSF1, L3MBTL4, LDHA, TPP2

Column: Table_3.xlsx-C9-gene
Caption: in just four of these clusters (C10, C11, C12 and C13) (Figure 1B and **Supplementary Table 3**)  Click here for additional data file
Genes (6): DYSF, LTF, MSI2, SEPTIN11, SFTA2, TOX2

Column: Table_3.xlsx-C10-gene
Caption: in just four of these clusters (C10, C11, C12 and C13) (Figure 1B and **Supplementary Table 3**)  Click here for additional data file
Genes (182): ABCC1, ABHD12B, ABI3, ACOT7, ACOXL, ACSBG1, AKAP13, AMPH, ANKRD11, ANKRD13A, ANXA6, ARID3A, ARID5A, ATIC, ATP2B2, ATP6V0A1, ATP9B, BANF2, BATF, BCAT1, BCL2, CASP8AP2, CCDC57, CCR6, CD247, CD3G, CD79A, CDC25B, CFAP58, CLYBL, CMTM7, COL18A1, CREM, CSK, CX3CR1, CYTH1, DCPS, DIP2C, E2F1, ECE1, EHD1, EIF3J, ELOF1, ENOX1, EPG5, EPS15L1, EVL, EXOC2, EZH1, FAM117A, FAM163B, FAM167A, FLNB, FLOT1, FNBP1, GARRE1, GAS7, GCM1, GFOD1, GIMAP8, GLB1, GRAMD4, GXYLT2, GZMK, HERPUD1, HLA-C, HSF2BP, IGSF6, IKZF1, IL10RA, IL21R, IRAK2, IRF4, ISCU, ITGAL, ITM2C, ITPKB, KCNT1, KDM2B, KLF6, KLHL6, KSR1, LAPTM5, LARS1, LAX1, LRRC8D, LRRK1, LSP1, LTA, LY9, LZTFL1, MAN1B1, MAN1C1, MAP4K4, MARF1, MEF2D, METTL9, MTSS1, MYH9, MYO3B, NBAS, NCK2, NFATC1, NFATC2, NIBAN3, NSMCE1, NUAK2, PCYT1A, PDCD1, PDZRN4, PIK3R5, PIP4K2A, PLA2G5, PLEKHF1, PPP1R16B, PPP2R5C, PRR5, PSEN2, PTPRN2, RAD51B, RASSF5, RCAN3, RERE, RIN3, RNASET2, RNF216, RNF4, RPS11, RPTOR, RUNX1, RUNX3, SAMHD1, SCARA5, SCML4, SEC63, SEMA4B, SEPTIN9, SERINC5, SHLD1, SKI, SLA, SLC15A4, SLC22A23, SLC37A3, SLC9A8, SNX29, SPEN, SRGAP3, STK10, STK24, STMN3, SV2C, SVIL, SYTL3, TACC1, TAP1, TAPBPL, TBC1D10C, TDRD1, TLE4, TM9SF2, TMEM109, TMEM177, TMEM8B, TNF, TNS3, TRERF1, TRIT1, TSGA10IP, TXNDC11, UBAC2, UBE2D2, UCP2, UPF3A, VOPP1, VPS26B, WDR1, XXYLT1, ZC3H12D, ZFP36, ZFP36L1, ZNF853

Column: Table_3.xlsx-C11-gene
Caption: in just four of these clusters (C10, C11, C12 and C13) (Figure 1B and **Supplementary Table 3**)  Click here for additional data file
Genes (327): ABCA6, ABCG1, ACSM5, ADA, ADAMTS6, ADAP2, ADD1, ADGRV1, AGBL4, AIM2, AKR1D1, ANTXR1, APBB1IP, APOL3, APP, ARHGAP24, ARHGEF10, ARID5B, ARMH3, ASIC2, BAALC, BABAM2, BACH2, BANP, BCAR3, BCL2, BCL2L14, BICC1, BLK, BTLA, C19orf38, CACNA1A, CACNA2D4, CASP7, CATSPERE, CCL3, CCR7, CD226, CD247, CD48, CD53, CD58, CD86, CDC42BPB, CDC42SE2, CDH1, CDKAL1, CDYL, CEACAM21, CEP135, CHD2, CHI3L2, CHPT1, CHST15, CIT, CLEC19A, CLEC2D, CLRN1, CMKLR1, CP, CPQ, CREBBP, CSK, CSNK1G3, CTIF, CUBN, CYTH3, CYTIP, DAD1, DCDC2B, DDI2, DDX10, DENND2D, DENND5B, DEPTOR, DIS3L2, DISP1, DNAH6, DNAI2, DNAI7, DNAJB14, DSE, DTNA, DTNB, ELMO1, EMB, EML4, EML5, EML6, ENTPD1, ENTPD4, ERAP2, ERCC6L2, ETFA, ETS1, EXOC4, FAM111A, FBXO32, FBXW8, FECH, FHIT, FLOT1, FMNL3, FOXP1, FSIP1, FYN, GAA, GALNT1, GAS7, GCNT1, GIT2, GM2A, GNG2, GNG7, GNPTAB, GPATCH11, GPR65, GPR68, GPRIN3, GRIP1, GTF2E2, HECA, HHLA2, HIF1A, HIPK2, HIVEP2, HIVEP3, HMG20A, HOMER1, HOMER2, HPS5, HSD11B1, HSD17B6, IFTAP, IGF2R, IKBKB, IKZF1, IL12RB2, IL19, IL1R2, IL7R, IPCEF1, IQCE, IRF2, ITK, JAK1, JAZF1, KANK1, KCNAB1, KIF17, KLHL2, KLHL30, KRTAP3-3, LGR4, LILRB1, LIME1, LIMS1, LPIN2, LPP, LRRK1, LY86, LY9, LYST, LZTFL1, MAP2K5, MAP3K1, MAP6, MARCHF1, MBNL2, MCOLN2, MCTP1, MED26, MEF2C, METTL24, MGLL, MICU2, MIPEP, MME, MMP20, MOB3B, MOGAT1, MS4A1, MS4A7, MTSS1, MYLK, MYO1D, MYO5A, MYRIP, NCK1, NDUFV2, NEMP1, NID1, NMNAT3, NOS1AP, NPLOC4, NRF1, NUGGC, NUMB, OASL, OLR1, OPRM1, OSBPL10, PALM2AKAP2, PDCD1, PELI1, PGS1, PIK3CG, PIK3R5, PIP4K2A, PLCL2, PMFBP1, PPP2R3A, PPP3CA, PRAG1, PRKCB, PRKCE, PRKCH, PRLR, PRTFDC1, PSAP, PTGER2, PTPRO, PUM2, QPCT, RAB31, RAB8B, RAD51B, RAP1GDS1, RAP2A, RAPGEF1, RASAL2, RBMS1, RBMS3, RCAN3, RECK, RELL1, RGS12, RHBDD1, RHOH, RIOX2, RIPOR2, RPA1, RSU1, RTCB, RUNX3, SAMD4A, SAMSN1, SCAF11, SENP7, SETBP1, SFMBT1, SFMBT2, SH3BP1, SH3BP4, SH3PXD2A, SLAMF6, SLAMF7, SLC1A2, SLC24A3, SLC25A32, SLC34A1, SLC36A4, SLC37A2, SLC49A4, SLC9A9, SLFN12L, SMCHD1, SMU1, SNX20, SNX24, SNX27, SP110, SPATA21, SPON1, SSH2, ST18, ST6GAL1, STIM2, STIMATE, STK17A, STK24, SUGCT, SVIL, SYCP2L, TAB2, TBC1D5, TGFBR2, TGIF2-RAB5IF, THADA, TM9SF2, TMEM156, TMEM63A, TNFRSF17, TNIK, TNIP3, TOM1L2, TPCN2, TRIM24, TRIM34, TSHR, TTC9, UBAC2, UBASH3B, UBE2E2, UBR4, UGCG, UGT8, UPF1, UQCC1, USP38, USP6NL, UTRN, VMP1, VPS13D, VPS41, VPS8, VRK2, WBP2NL, WWOX, ZBTB2, ZBTB20, ZBTB24, ZCCHC7, ZNF337, ZNF365, ZNF655, ZNRF2

Column: Table_3.xlsx-C13-gene
Caption: in just four of these clusters (C10, C11, C12 and C13) (Figure 1B and **Supplementary Table 3**)  Click here for additional data file
Genes (1251): AADACL3, ABCA13, ABCB11, ABCC1, ABCC2, ABHD12B, ABHD2, ABL1, ABR, ABTB2, ACACA, ACAD8, ACAT1, ACIN1, ACKR5, ACOT1, ACSM6, ACSS1, ACTN1, ACTN4, ADAD2, ADAM19, ADAR, ADARB1, ADAT1, ADCY10, ADCY3, ADCY9, ADD1, ADGRG3, ADIPOR2, ADK, ADO, ADSS2, AFAP1, AFDN, AFF4, AGAP2, AGO2, AGO4, AGPAT3, AGRP, AHCY, AHCYL2, AHNAK, AIG1, AKAP12, AKAP13, AKNA, ALAS1, ALDH4A1, ALG10, ALG14, ALMS1, ALOX12B, AMACR, AMDHD2, AMFR, AMPD3, ANAPC10, ANAPC7, ANKFY1, ANKRD11, ANKRD12, ANKRD28, ANKRD33B, ANO6, ANP32B, ANTXR1, ANXA13, ANXA5, AOC1, AOC2, AP1B1, AP1G2, AP1M1, AP2A2, AP3M2, AP3S1, APBA2, APPL2, AQP8, ARFIP1, ARG1, ARHGAP1, ARHGAP15, ARHGAP21, ARHGAP22, ARHGAP24, ARHGAP26, ARHGAP31, ARHGAP45, ARHGEF10, ARHGEF26, ARID1B, ARID3B, ARRB1, ARRB2, ARSB, ARSG, ASAP1, ASAP3, ASB7, ASH1L, ASH2L, ASPH, ASPM, ASPRV1, ATF7, ATG13, ATG7, ATL3, ATOX1, ATP11B, ATP2A2, ATP2A3, ATP2C1, ATP5MC2, ATP6V0B, ATP6V1B2, ATP6V1C2, ATP8B1, ATP8B2, ATXN10, AVL9, AXDND1, B4GALNT3, B4GALT5, BACE1, BACH2, BAIAP2, BAIAP2L1, BANK1, BASP1, BAZ1B, BBX, BCAP29, BCAS3, BCKDHA, BCL10, BCL11A, BCL2L1, BCR, BDH1, BEND7, BIK, BIRC3, BLM, BLTP3A, BMP10, BORCS5, BORCS8-MEF2B, BPIFA1, BRAF, BRAT1, BRD3OS, BRF1, BSPRY, BTBD19, BTN3A3, BTRC, C10orf105, C1orf105, C1orf115, C1orf174, C1orf216, C20orf144, C2CD2, C2orf92, C5orf63, CAB39, CAB39L, CABLES1, CACNA1B, CACNA1C, CACNA2D1, CAMK1D, CAMK2G, CAMTA1, CAPN1, CAPN15, CASP7, CASS4, CAST, CATIP, CBFA2T2, CBS, CCDC141, CCDC150, CCDC200, CCDC34, CCDC40, CCDC57, CCDC66, CCDC88B, CCDC92, CCL26, CCNH, CCNY, CD177, CD59, CD82, CDA, CDC42SE2, CDCP1, CDH1, CDH4, CDHR2, CDK17, CDK5RAP1, CDK6, CDKN2AIP, CEACAM1, CEBPE, CEBPZOS, CELF2, CENPM, CEP131, CFAP20DC, CFAP418, CFAP61, CFAP92, CFDP1, CGNL1, CHCHD5, CHD7, CHD8, CHIC2, CHIT1, CHN2, CHST15, CIB1, CINP, CKS2, CLDN10, CLEC16A, CLEC9A, CLIC1, CLMP, CLXN, CMIP, CMSS1, CNDP1, CNTRL, COG1, COG5, COG7, COL12A1, COL17A1, COL18A1, COL23A1, COLQ, COMMD7, COPA, COQ8A, CORO1C, CPEB4, CPM, CPN2, CPNE2, CPNE6, CPNE9, CPQ, CPS1, CPSF3, CPT1A, CRACR2A, CRCP, CREB1, CREB3L2, CRIM1, CRLS1, CRY2, CRYAA, CRYL1, CS, CSDE1, CSF3, CSGALNACT1, CSNK1D, CTBP2, CTDP1, CTSD, CTSG, CUL1, CUL3, CUX1, CUX2, CWC27, CXADR, CXCL17, CYB561D1, CYB5R5, CYP19A1, CYP27B1, CYYR1, D2HGDH, DAZAP1, DBF4B, DCAF4L1, DCAF5, DCP1A, DCTN1, DCTN2, DCUN1D1, DDAH1, DDX21, DEFA4, DEFB108B, DENND1B, DENND2B, DENND2D, DENND3, DGCR2, DGKD, DHODH, DHRS4L2, DHX16, DIP2A, DIP2C, DISC1, DLC1, DLG2, DLK1, DMC1, DNAAF9, DNAH3, DNAH5, DNAJB12, DNAJB6, DNAJC1, DNAJC18, DNAJC7, DNAL4, DOCK1, DOCK4, DOP1B, DOT1L, DPH1, DPP3, DRG1, DSE, DSTYK, DTL, DTNB, DTNBP1, DYNC1H1, DYNC1I1, DYRK1A, DYRK4, ECE1, ECHDC3, EDARADD, EDC3, EEF1AKMT2, EHD1, EHMT1, EI24, EIF3A, EIF4G3, EIPR1, ELANE, ELAPOR1, ELMO1, EMC1, EMC8, ENC1, ENO1, ENOSF1, EP400, EPB41L3, EPC1, EPHA2, EPHB2, ERCC6, ERGIC1, ERI1, ERI3, ERMARD, ESM1, ETFBKMT, ETFDH, ETV7, EVI5, EXOC4, EXOC6, FABP5, FADD, FAF2, FAM107B, FAM114A1, FAM120B, FAM168A, FAM193B, FAM221A, FAM222B, FAM227A, FAM234A, FAM47E, FANCA, FAP, FAR2, FARP1, FASTKD2, FBXL14, FBXL18, FBXO11, FBXO8, FCHSD2, FCN1, FER, FFAR3, FGD4, FGD5, FHIP2A, FIG4, FLI1, FLYWCH1, FNBP1, FNDC3B, FOLR3, FOXK1, FOXK2, FOXN3, FOXP1, FRMD4B, FRY, FTO, FTSJ3, FUBP3, G0S2, GALC, GALNS, GALNT12, GALNT14, GALNT2, GALNT3, GAPVD1, GARRE1, GATAD2A, GATAD2B, GCA, GDI2, GET4, GFI1, GFOD1, GGT1, GGT6, GIMAP1, GIPR, GLG1, GLYCTK, GMDS, GNG7, GOLGA3, GON4L, GP6, GPATCH2, GPD2, GPLD1, GPR176, GPR35, GPX3, GRB10, GRB2, GRK2, GRK4, GRM4, GSE1, GSG1L, GSTZ1, GTF2IRD1, GTPBP1, GYG1, H2BC5, H3C1, H6PD, HCLS1, HDAC4, HDAC5, HDAC9, HDDC2, HDLBP, HEATR1, HHLA2, HINT1, HIPK2, HIPK3, HIVEP1, HK1, HM13, HNRNPA3, HNRNPD, HNRNPLL, HNRNPUL1, HOGA1, HRH1, HSD17B2, HTR3A, ICA1L, ID3, IDH2, IFIH1, IFT140, IGF1R, IGFBP5, IKZF4, IL15RA, IL18R1, IL1R1, IL22RA2, ILRUN, IMMT, INAVA, INPP1, INPP5A, INPP5K, INTS15, IP6K3, IPCEF1, IQCE, IQGAP2, IRAK2, IRF2, ITGAE, ITGAL, ITGB1BP1, ITPR2, ITPRIP, ITSN2, JAKMIP3, JCAD, KANK1, KANSL1, KAT6B, KATNIP, KCNAB2, KCNB1, KCNH2, KCNJ15, KCNQ5, KCNT2, KCTD4, KDM4B, KDM5B, KDM6B, KIAA0232, KIAA1549L, KIF1B, KIF21B, KIF5C, KIFC1, KIN, KLF12, KLF7, KLHDC7B, KLHL22, KRT38, KRTAP10-1, KSR1, LAMB1, LAMB3, LAPTM4A, LARP1, LARP4B, LASP1, LAX1, LCN2, LCP2, LETM2, LGALSL, LGR4, LHFPL5, LIAS, LIMK2, LIMS1, LIN54, LITAF, LMAN2, LMF1, LMTK2, LPCAT1, LPIN1, LPIN2, LPL, LPO, LPP, LRCH1, LRFN1, LRG1, LRMDA, LRP2, LRRC1, LRRC27, LRRC59, LRRC71, LRRK1, LRRN4, LSM1, LTB4R2, LTBP1, LY6G5C, LYPD6B, LYPD8, LYRM4, LYSMD2, LYST, MACROD1, MACROH2A1, MAD1L1, MAML1, MANBAL, MAP3K20, MAP7, MAPK1, MARCHF8, MARK3, MARK4, MAST2, MAST4, MB, MBD6, MBNL1, MBOAT2, MBP, MCCC1, MCF2L2, MCTP1, MCU, MDFIC, MECOM, MED12L, MED24, MED27, MED8, MEF2C, MELK, MEPCE, METTL16, METTL22, METTL8, MFSD2A, MGAT5, MGLL, MGRN1, MIB2, MICAL2, MICAL3, MIDEAS, MISO1, MKLN1, MKS1, MLC1, MLLT1, MNAT1, MOK, MOSMO, MOV10L1, MRM3, MRPL24, MRPS35, MSI2, MSRA, MSRB3, MTA1, MTG2, MTHFD1L, MTIF2, MTMR7, MTREX, MTRR, MVB12B, MYB, MYCBP2, MYCBPAP, MYH9, MYO1D, MYO1E, MYOM1, MYOM2, NAA60, NAB1, NACA, NADK, NADSYN1, NARF, NAV2, NAV3, NBPF8, NCF4, NCLN, NCOR2, NDE1, NDEL1, NDRG1, NDST1, NDUFS2, NDUFS8, NECTIN1, NEDD4L, NEDD9, NEK6, NEK7, NFAM1, NFATC2, NFIA, NFIC, NFKB1, NFX1, NHERF1, NINJ2, NIPBL, NISCH, NLK, NLRC5, NMNAT1, NNMT, NOB1, NOD1, NOL4L, NOP10, NOS1AP, NOTCH3, NOTCH4, NPFF, NPHP4, NPL, NQO2, NR1I2, NR5A1, NRDE2, NSL1, NSUN2, NT5M, NUMA1, NUP210L, NUP88, NUP93, OCIAD1, ODAD1, OGDH, OIT3, OLA1, OLFM4, OOSP2, OR10P1, OR51I1, ORAI2, OSBP2, OTUD6B, P4HB, PABPC4, PACSIN2, PADI2, PADI6, PALD1, PAM16, PAPOLA, PARVG, PBX1, PBX3, PCBP3, PCGF3, PCID2, PCM1, PCMTD1, PCNT, PCSK5, PCSK6, PCYT1A, PDCD1LG2, PDE3B, PDE4B, PDE4D, PDE4DIP, PDF, PDLIM5, PDLIM7, PDZD8, PDZD9, PELI2, PEX14, PFKFB3, PGAM1, PGAP6, PGD, PGS1, PHACTR2, PHAF1, PHF11, PHF21A, PHIP, PI4K2A, PIGN, PIGU, PIK3C3, PIK3R1, PIK3R5, PILRB, PITPNA, PKD1L1, PKM, PKP2, PLA2G2A, PLAAT5, PLCD1, PLCL1, PLPP3, PLPPR3, PML, PNMA8B, PNOC, PNPLA2, POC1B, POFUT4, POLE, POLR2C, POR, POU2F1, PPBP, PPM1A, PPP1R12A, PPP1R13B, PPP1R1B, PPP1R3E, PPP2R5C, PPP3CA, PPP6R3, PRAM1, PRDM2, PREP, PRKAG2, PRKAR1B, PRKAR2A, PRKCE, PRKCH, PRKCZ, PRKDC, PRMT5, PROC, PROM1, PRPF39, PRPF6, PRPF8, PRR5L, PRSS8, PSAP, PSMA1, PSME3IP1, PSTPIP2, PTAR1, PTGER3, PTGR2, PTH2R, PTPN11, PTPN7, PTPN9, PTPRE, PTX4, PUF60, PXT1, PYGL, QDPR, QSOX2, QTGAL, RAB11FIP2, RAB11FIP3, RAB31, RABGEF1, RAC2, RAD50, RAD51B, RAD51D, RALGAPB, RALY, RAP1B, RAP1GAP, RAPGEF3, RAPSN, RASSF3, RBM20, RBM4B, RBMS1, RBSN, RCBTB2, RCN1, RCOR1, RCOR3, RCVRN, RDH10, REC8, RERE, RETN, RFTN2, RFX3, RFX7, RGL1, RGL4, RHOH, RHOT1, RIC8B, RIN3, RIPOR2, RIPOR3, RNASE10, RNASE12, RNASE9, RNF10, RNF103, RNF14, RNF213, RNF40, ROCK2, RP1L1, RPH3AL, RPL26, RPL31, RPS6KA2, RPS9, RPTOR, RREB1, RUFY1, RUFY4, RUNX1, RXRA, RYBP, S100A7A, S100P, SACM1L, SAG, SART1, SBF2, SBNO2, SCAPER, SCARB2, SCN1A, SCRIB, SDC2, SEC14L1, SEC16A, SEMA3C, SEMA4B, SEMA5A, SEPSECS, SERINC2, SERINC5, SERPINB10, SERPINB3, SETBP1, SETD1B, SF3B3, SFI1, SFSWAP, SFT2D1, SFXN1, SGIP1, SGMS1, SGMS2, SGO2, SGSM2, SGTA, SH2D4B, SH3BP4, SH3BP5, SH3GL1, SH3PXD2B, SH3TC2, SHLD1, SHROOM1, SHTN1, SIK3, SIRT5, SKAP1, SKP2, SLAIN1, SLC13A3, SLC13A4, SLC17A5, SLC17A9, SLC22A11, SLC22A23, SLC24A4, SLC25A25, SLC25A33, SLC25A35, SLC25A37, SLC26A8, SLC29A3, SLC2A9, SLC31A2, SLC35B1, SLC35E3, SLC36A1, SLC36A4, SLC37A1, SLC38A10, SLC39A11, SLC44A4, SLC45A4, SLC46A3, SLC51A, SLC5A6, SLC67A2, SLC6A9, SLC7A1, SLC7A5, SLC9D1, SLCO3A1, SLF1, SLFN12L, SLIT3, SLX4, SMARCA2, SMARCD1, SMPD3, SMURF1, SMYD3, SNAPC5, SND1, SNRK, SNTB2, SNX24, SNX29, SNX5, SORCS3, SORD, SORL1, SPATA13, SPECC1, SPIDR, SPIN1, SPIRE1, SPMIP3, SPPL2B, SPPL3, SPRED2, SS18L2, SSBP2, SSBP3, SSH1, SSH2, SSRP1, STAB2, STARD13, STARD6, STAT5B, STAU2, STC2, STIMATE-MUSTN1, STK38L, STK40, STON1-GTF2A1L, STON2, STX8, STXBP4, SULF2, SULT2B1, SURF4, SV2B, SVIL, SYK, SYNE1, SYNE3, SZT2, TACC1, TACSTD2, TAF10, TAFA2, TAOK3, TARM1, TBC1D14, TBC1D2, TBC1D22B, TBC1D2B, TBC1D5, TBCD, TBCE, TCF12, TCF7L2, TCFL5, TCP11L1, TCP11L2, TEC, TEKTIP1, TERF2, TES, TESC, TET2, TEX101, TFCP2, TFDP1, TGFBI, THADA, THNSL2, THRB, TIMM13, TIMP2, TMC7, TMEM120B, TMEM154, TMEM167B, TMEM182, TMEM207, TMEM217, TMEM63A, TMEM87A, TNFAIP3, TNFAIP8, TNFRSF10C, TNFRSF11A, TNKS, TNRC18, TNS3, TOM1L2, TOR1B, TOX, TP53RK, TPD52L2, TPRA1, TPT1, TRAF2, TRAF3, TRAK1, TRAM2, TRAPPC10, TRAPPC6A, TRAPPC9, TRERF1, TRIB3, TRIM16, TRIM26, TRIM27, TRIM38, TRIM39, TRIM4, TRIM47, TRIM67, TRIO, TRIP12, TRPC4AP, TRPM2, TRPM6, TRPS1, TSPAN18, TSPAN9, TTC28, TTN, TUBA4A, TUBGCP3, TUT1, TYMS, TYRP1, UACA, UAP1, UBASH3B, UBE2H, UBE2L3, UBE2O, UBE3C, UBN1, UBR4, UCHL3, UCK2, UHRF1, UPP2, UQCC1, UROC1, UROS, USP10, USP3, USP31, USP34, USP7, UTP25, UTRN, VAC14, VAV3, VGLL4, VILL, VPS13C, VPS13D, VPS18, VPS26B, VPS28, VPS33A, VPS35L, VPS53, VSTM1, VWA8, WAC, WDFY1, WDFY3, WDFY4, WDR20, WDR25, WDR27, WDR43, WDR46, WIPF1, WIPI1, WRAP73, WWP2, WWTR1, XPO7, XRCC5, XXYLT1, XYLT1, YARS1, YIPF1, YLPM1, YWHAH, YWHAZ, ZBED6, ZBTB14, ZBTB16, ZBTB17, ZBTB38, ZBTB40, ZBTB8A, ZC3H12A, ZC3H18, ZCCHC24, ZDHHC14, ZDHHC18, ZDHHC24, ZDHHC3, ZEB2, ZFAND2B, ZFAND3, ZFP2, ZFP90, ZGPAT, ZHX2, ZKSCAN2, ZMIZ1, ZMYND11, ZNF280D, ZNF292, ZNF335, ZNF362, ZNF395, ZNF398, ZNF516, ZNF517, ZNF552, ZNF609, ZNF668, ZNF827, ZNF844, ZNFX1, ZZEF1

Column: Table_3.xlsx-C14-gene
Caption: in just four of these clusters (C10, C11, C12 and C13) (Figure 1B and **Supplementary Table 3**)  Click here for additional data file
Genes (14): DIPK1B, DOCK1, ELK3, KIF13B, MGMT, PCID2, PKM, PROZ, RSPH10B, SELL, SERPINB5, SFI1, SHANK2, ZDHHC14

Column: Table_3.xlsx-C15-gene
Caption: in just four of these clusters (C10, C11, C12 and C13) (Figure 1B and **Supplementary Table 3**)  Click here for additional data file
Genes (38): ATAD1, ATP1A4, ATP9A, BANP, CCDC102B, CDH12, CSMD3, DNAJC24, DSE, ENOSF1, FNDC1, FNDC3B, FOCAD, GULP1, HLA-DQB1, IFT88, IL40, KCNIP4, KLHL2, LCK, LCLAT1, LGALS8, LPAR6, LYPD5, MACF1, MARCHF1, NDUFAF1, PIWIL1, PTPRN2, RAB5B, RBM8A, RPTOR, RSRC1, SLC16A7, SORCS2, TMC7, TMEM244, XXYLT1

Column: Table_3.xlsx-C16-gene
Caption: in just four of these clusters (C10, C11, C12 and C13) (Figure 1B and **Supplementary Table 3**)  Click here for additional data file
Genes (5): ABCA6, CALHM6, FGFR2, OR14C36, SIRPB1

Column: Table_3.xlsx-C17-gene
Caption: in just four of these clusters (C10, C11, C12 and C13) (Figure 1B and **Supplementary Table 3**)  Click here for additional data file
Genes (17): C2orf76, CATSPER4, CCDC85C, CIMAP1C, ERAP1, HLA-C, MMP27, MRTO4, MTUS1, NGF, PROSER2, PTPRN2, RETREG1, SHANK2, TNN, ZNF431, ZNF714

Column: Table_3.xlsx-C18-gene
Caption: in just four of these clusters (C10, C11, C12 and C13) (Figure 1B and **Supplementary Table 3**)  Click here for additional data file
Genes (28): AGPAT4, CCDC6, DLGAP1, EXOSC10, FBRSL1, FSTL4, GLB1L, H4C13, HIVEP3, IL10RB, LHPP, MAG, MAN2B1, MRPL28, MSLN, NINJ2, PACSIN1, PDZD2, PTK2B, RALBP1, RRM2, SERINC5, SH3GL1, STAP2, TANC1, TREML4, TRIM73, TTC27
